Source: Rummagene, which extracts columns of genes from supplementary tables. Genes are given as human symbols even where the study used another organism, and not in the table's order.

Genes (49): SH3BP4, TIAM1, TNFAIP2, BICD2, MINK1, STXBP5, IKZF4, DAGLA, SLC30A3, PGRMC2, DAG1, ERFE, CARMIL3, KCNH7, STAT5A, PPTC7, DNAJC18, CERS3, ABCA1, TFCP2L1, ELOVL2, ZFYVE28, FHL1, EP300, TMIE, CDC42EP4, MRPL10, NOL4, LRP4, TENM2, OAZ2, ARL17A, SOX10, SEMA4B, ZFTRAF1, FAM161A, FAM53B, TAOK3, SPRY4, AKT3, HIPK1, ZNF385B, MFAP3L, GGT7, ZDBF2, KCNK5, BTG2, ATXN7L3, KIRREL1
Column: oncotarget-09-28141-s002.xlsx-S9-Unnamed_47
Caption: only significant for the miRNA category, with a decrease after GPAT2 silencing (Figure 1; **Supplementary Table 1**)

Genes (50): SKIL, RNF38, EZH2, PDIK1L, FDX2, PHF19, SNX27, KMT2A, NAA60, SRXN1, DIP2C, ELMOD1, PHACTR3, CCDC185, PDIA3, MCTP2, RNLS, CRELD2, FBXO11, CDK17, CNOT9, ANKRD13C, RHEB, RSAD2, KRT23, PATJ, THOC7, SYT11, HOXC4, ZMYND11, ZNF333, ANK2, MAP3K4, CDK13, ENTREP3, KPNA3, RAB1A, KIF23, ATXN1L, MICOS10-NBL1, ARL5A, NRAS, KLF12, EYA3, DNAJC27, IGDCC4, SLITRK4, SNX2, ZBTB18, ATP2B1
Column: oncotarget-09-28141-s002.xlsx-S9-Unnamed_48
Caption: only significant for the miRNA category, with a decrease after GPAT2 silencing (Figure 1; **Supplementary Table 1**)

Genes (50): TRIM8, CASK, MMP16, ERGIC2, HOXB6, SLC49A4, PI15, INPP5D, RABL3, GRIK2, MACC1, TRPS1, KLHL32, BRWD3, PPFIA2, CDC14B, PWWP2A, EIF4A2, PROCR, TRAF6, TLCD4, EYA4, SAMSN1, DENND1B, HSPB8, MYEF2, ARL13B, CNOT4, C21orf91, C5orf47, ZDHHC15, EREG, EFCAB11, MAP3K7, JPH1, FAM168A, PDE7B, KL, CCP110, GASK1B, PLCB1, STEAP2, HOXB5, HOXB2, ENOX2, TBC1D15, SLC41A2, GPBP1, S1PR3, RFX4
Column: oncotarget-09-28141-s002.xlsx-S9-Unnamed_49
Caption: only significant for the miRNA category, with a decrease after GPAT2 silencing (Figure 1; **Supplementary Table 1**)

Genes (50): KLF11, LUC7L, MBNL2, SLC35F5, MEF2C, RFX3, CDH2, LTBP1, BAG4, STXBP5, U2SURP, THSD7B, SNX18, SKIC8, ANP32E, GLCCI1, HNRNPM, UBR5, TMEM200A, TBC1D15, ZNF22, AFF4, POLR2B, NEDD9, LLGL2, COL24A1, TRIM59, RAI14, TMTC1, ACTL6A, PHLPP1, CPEB2, UBQLN2, OSBPL8, STK4, PWWP2A, SRSF1, TRABD2B, SP4, HNF4G, MLLT10, DSG2, SEPHS1, SLC4A7, CDON, DLL4, MTA1, ZFHX4, RBPJ, LRBA
Column: oncotarget-09-28141-s002.xlsx-S9-Unnamed_50
Caption: only significant for the miRNA category, with a decrease after GPAT2 silencing (Figure 1; **Supplementary Table 1**)

Genes (48): PRR5L, FNDC5, MAML2, CRTC3, C14orf180, VPS45, SLC30A6, TBL2, WFDC6, CBS, TBC1D13, FOXP2, SYPL2, JADE1, SASH3, USP46, ANKS1A, RAG1, FAT4, SGK2, KRT38, KRT9, GALNT10, CA7, CACNG1, BCR, SEPSECS, SPTBN1, DVL3, KCNA6, LPAR1, CHMP1A, CDR2L, FADS1, ST8SIA5, CRAMP1, SYT9, ZMAT3, DLG1, RLF, HAPSTR1, RNF38, LGALSL, SLC7A1, DMAC2, SSBP1, KLF6, SYNGR3
Column: oncotarget-09-28141-s002.xlsx-S9-Unnamed_51
Caption: only significant for the miRNA category, with a decrease after GPAT2 silencing (Figure 1; **Supplementary Table 1**)

Genes (47): ZNF26, TNPO3, MFSD6, ZNF398, KCNB1, WWC3, C2orf68, PDE11A, HNRNPUL2, TAF8, TCF7, CAPRIN1, VXN, DDI2, ACKR2, CLMN, PFKFB2, RPL32, NRIP1, DTD2, ACACB, TRABD2B, FGF13, FMR1, EMX2, KLHL14, KATNBL1, LRRC57, HIPK3, KCNQ1, ZBTB39, EGLN3, HPS5, SRSF1, WDHD1, DNAJA3, PTPN7, GCNT1, CCDC97, PECAM1, CLEC5A, GALNT13, CDC40, RIC1, GCNA, EPHB1, PLEKHH1
Column: oncotarget-09-28141-s002.xlsx-S9-Unnamed_52
Caption: only significant for the miRNA category, with a decrease after GPAT2 silencing (Figure 1; **Supplementary Table 1**)

Genes (50): CCDC43, PTP4A1, ANKRD17, EML4, COL13A1, LHX8, LRRC40, FOXG1, PDE7A, RTKN2, POLR3E, PLEKHM3, CCDC97, PPARGC1B, EEA1, ANKRA2, TNRC6A, GMNC, PIP4K2A, CAMK2D, CCNE2, LCLAT1, STK39, RFX7, STAC, MBNL3, ZBTB41, PHTF2, ZMYND8, DDAH1, KLF10, PCGF5, BRWD3, LRRC17, ALG10, YAF2, EED, BRD10, PTPN13, FHIP2A, WDR7, RRAD, SCN2A, CELSR3, EXTL2, NT5E, REEP3, KLHL20, BRD1, SCN9A
Column: oncotarget-09-28141-s002.xlsx-S9-Unnamed_53
Caption: only significant for the miRNA category, with a decrease after GPAT2 silencing (Figure 1; **Supplementary Table 1**)

Genes (47): TGFBR1, ADAMTS5, CERT1, PEG10, DNAJA1, HMGB3, NDUFAF5, TAF4, PTPRD, RNF128, CNTN4, WDR76, RNF111, SLC39A10, UBA6, USP42, IRAK2, OSBPL8, RUNDC3B, IL5RA, SMC6, KIFBP, NAMPT, SLC30A5, ANKRD20A1, BBOF1, LEPROTL1, DSG3, ASIC5, PIP5K1B, NRIP3, THRAP3, FLG2, ALAS1, FGD6, FAM151B, SOCS5, STK26, PAPOLA, ARF6, GSE1, RBM12B, POLR1F, ETV1, OSGIN2, ZC3H6, ESCO1
Column: oncotarget-09-28141-s002.xlsx-S9-Unnamed_54
Caption: only significant for the miRNA category, with a decrease after GPAT2 silencing (Figure 1; **Supplementary Table 1**)

Genes (50): ZCCHC3, MINDY3, KCTD3, ITGA6, KLF12, LYSMD3, HS2ST1, HNRNPF, ASTN1, ZEB1, BRD3, STRN, HS6ST2, LMO3, TFAP2C, ARPC5, ARFGEF3, CDK13, HIPK3, ABL2, TSHZ3, CREBRF, IKZF5, DR1, TRHDE, RANBP6, STXBP5, RCOR3, C5orf24, ZFR, HMG20A, ATP8A1, MYH10, CCDC6, ZEB2, DUSP3, ELAVL2, EPHA2, RSAD2, ATXN7, LMBR1, PTP4A1, PRKACB, MYBL1, TMEM170B, ELMOD1, DCP2, TSC1, GLS, ZBTB34
Column: oncotarget-09-28141-s002.xlsx-S9-Unnamed_55
Caption: only significant for the miRNA category, with a decrease after GPAT2 silencing (Figure 1; **Supplementary Table 1**)

Genes (50): PRRT3, ARHGAP24, CHST1, SPIN1, RAPGEF4, USP45, RAB8B, ARHGAP6, CHST10, CYRIB, TMEM170B, E2F5, ADCY6, LRCH2, BRPF3, MAP3K3, KIAA0513, NEXMIF, ADGRB3, REV1, SH3KBP1, ANKIB1, SPAST, APPL1, PHF20L1, PLPPR4, YIPF4, SLF2, FRMD5, SLC1A1, DOCK1, MTOR, HOOK3, ZHX1, PRKCE, ITPR1, SLC16A9, SH3BP5, ZFAND5, SLC22A5, PTGER3, MED1, ST6GALNAC3, UBE2G1, PDE8B, KLHL7, TAC1, SPEN, TMEM198, SOX6
Column: oncotarget-09-28141-s002.xlsx-S9-Unnamed_56
Caption: only significant for the miRNA category, with a decrease after GPAT2 silencing (Figure 1; **Supplementary Table 1**)

Genes (50): UBE3A, INPP5A, DUSP6, HOMER1, CCDC68, MAPK14, ZBTB44, ZNF25, PAPPA, PRICKLE2, MYOCD, ADIPOR2, RAD54L, C1orf198, EDEM1, ATXN7, PTP4A1, ELOVL3, CD83, ZEB1, DCX, EXD2, STMN1, VPS13C, ZNF322, PPP1R1A, ZMYM4, KRABD4, RAPH1, PROX1, CHST2, CDK14, TP53INP2, H1-0, ALCAM, NDC1, STC2, ZBTB4, POF1B, EDN1, ZNF99, HIVEP3, TADA1, TLE3, ZNF700, PERP, KCNJ12, FAM76A, TENT5A, EIF5
Column: oncotarget-09-28141-s002.xlsx-S9-Unnamed_57
Caption: only significant for the miRNA category, with a decrease after GPAT2 silencing (Figure 1; **Supplementary Table 1**)

Genes (50): EFEMP1, TIAM2, KLHL24, SYNJ1, DCUN1D5, UNC5D, TMOD3, CSK, ZNF148, RASSF8, HMGCS1, HOXA9, MEX3A, PRKCI, ACVR1, USP48, ANKRD17, MYLIP, JADE2, ARHGEF12, ADM, UBP1, ZNF782, TRHDE, SIX4, USP33, ZC3HAV1, EPC1, SGK1, UBAC2, NUDT3, ZNF644, ARHGAP12, LAMP2, DLAT, FAM91A1, SLC30A9, PCNP, RAPGEF4, AFAP1L1, NR3C2, MYD88, HSF2BP, ADD3, HHIP, NR1D2, KLF3, OSGIN2, KCNK10, RPS10-NUDT3
Column: oncotarget-09-28141-s002.xlsx-S9-Unnamed_58
Caption: only significant for the miRNA category, with a decrease after GPAT2 silencing (Figure 1; **Supplementary Table 1**)

Genes (50): NUP153, HSP90AA1, RAG1, ZBTB40, ERCC6, MAP2, B4GALT6, RAB27B, POLR3G, ZNF516, BLMH, RRAGB, CDC123, MERTK, ZSCAN32, NFE2, PLD1, PROSER3, ARRDC3, GPR155, RANBP17, CPOX, ABHD3, OGN, SLC39A9, OSBPL6, PIK3CG, CIP2A, SCAF8, WNT7A, LACTB, OPTN, CSNK1G3, ZBTB18, DYNC1LI2, TFAP2B, GPM6A, ABCB10, ZMAT3, SOWAHC, GLRB, LGR4, SLC1A3, ATXN7, PANX2, ATPAF1, RAB3GAP1, MTRR, CCDC178, MEX3C
Column: oncotarget-09-28141-s002.xlsx-S9-Unnamed_59
Caption: only significant for the miRNA category, with a decrease after GPAT2 silencing (Figure 1; **Supplementary Table 1**)

Genes (50): HIPK1, MIER3, JPH1, APOOL, NUFIP1, VDAC1, STMP1, RDX, MAU2, TMED7-TICAM2, ARHGAP36, NPAS3, CACNA1C, GOSR2, TRAF6, CILK1, PCDH9, HNRNPU, LPCAT2, TPD52L2, LMNTD1, UNC79, SMOC1, SIM1, TGFBRAP1, FAM117B, CD8A, TRDN, SFXN2, SLC46A3, USP53, ASB5, CDH13, ACTRT3, LIMCH1, RRAGC, CDR2L, DCAF12, DGKB, LAMC2, EPAS1, SENP7, KBTBD8, EYA4, DNAJC3, ZNF503, GALNT7, YTHDF1, APLP2, STX16
Column: oncotarget-09-28141-s002.xlsx-S9-Unnamed_60
Caption: only significant for the miRNA category, with a decrease after GPAT2 silencing (Figure 1; **Supplementary Table 1**)

Genes (50): PTPRJ, NDUFA6, PPP3CC, HPCAL4, OTULIN, PPP4R1, RAB21, FBXW7, KCTD9, KBTBD2, KCNK10, ZFHX4, BOD1L1, ZBTB43, PPM1H, NFAT5, PRAMEF13, ARHGAP29, ADAMTSL3, NRG4, DDX3X, CCDC6, PPP2R5E, GLCCI1, PPP2R2C, TMOD2, PDS5B, GPM6A, DAAM1, RBMS1, MACIR, PRR14L, LIN54, HNRNPA0, CAMK4, CSMD1, ZNF711, SEC24C, CDH19, RP2, IGF2BP3, PRAMEF2, TSHZ3, ELAVL2, LACTB, MOB1B, KCNA1, TP53INP2, MBNL1, RUFY3
Column: oncotarget-09-28141-s002.xlsx-S9-Unnamed_61
Caption: only significant for the miRNA category, with a decrease after GPAT2 silencing (Figure 1; **Supplementary Table 1**)

Genes (50): DCAF12, CREBL2, KIF24, HNRNPD, EMC1, USP32, APPL1, USP37, EIF4G2, TRAF6, VASN, CTAGE4, CDS1, HIPK3, JAZF1, FBXO4, SEC23IP, CTAGE9, SRSF6, CTAGE8, ZBTB2, USP3, NOVA1, GCFC2, FLNA, STRBP, NUMB, ZNF540, MIMS1, BIVM, SLC10A3, BZW1, MMP16, PPM1K, CXADR, WWC2, CNIH4, ZNF649, IRAK1, RHOBTB3, CDKN2AIP, GRIA3, UPP2, POU3F2, HAPSTR1, BCORL1, FOXR2, RFX7, MED1, SCN3B
Column: oncotarget-09-28141-s002.xlsx-S9-Unnamed_62
Caption: only significant for the miRNA category, with a decrease after GPAT2 silencing (Figure 1; **Supplementary Table 1**)

Genes (49): HTR1F, GABRA2, UBE4B, CDC50A, IPO7, C1GALT1, MPDZ, PAM, TSEN54, POGZ, KIF21A, NFE2L1, NAA15, PTPRE, TLK1, SUMF1, MARCKSL1, SHOC2, PTH, SLIT2, CDH10, KLHL28, PPARGC1A, SPRED1, FBXW7, SMNDC1, IKZF5, STXBP5L, GAREM1, PANK3, PABIR1, SRSF1, DCUN1D4, MOB4, DSEL, GDPD4, VEGFA, TMOD3, CDK17, FMR1, ERLN, SNX24, HIPK3, BLTP3A, RAB14, ITGB1, PPIG, SLC20A2, GATA2
Column: oncotarget-09-28141-s002.xlsx-S9-Unnamed_63
Caption: only significant for the miRNA category, with a decrease after GPAT2 silencing (Figure 1; **Supplementary Table 1**)

Genes (50): KCTD12, ATP2C1, PGP, GABRA1, TRAK1, DIP2B, RFX7, PTPRJ, PCNX1, PCK1, DDA1, GPATCH2, ELOVL7, ABHD17B, RERE, SLC4A11, KL, WWC3, TMEM123, GPHN, ZNF480, EIF3J, TMF1, TBC1D13, ACTL6A, GSPT1, TRPM3, PCP4, ELAVL4, STK4, ABHD13, NMNAT2, MED1, EEA1, SDF4, ASH1L, PPM1E, ZNF236, TSLIG2, ALDH5A1, SLAIN2, NID1, FNTB, HMBOX1, CCDC88A, ZNF384, RBBP4, ARFGEF2, BCL11B, RAVER2
Column: oncotarget-09-28141-s002.xlsx-S9-Unnamed_64
Caption: only significant for the miRNA category, with a decrease after GPAT2 silencing (Figure 1; **Supplementary Table 1**)

Genes (50): CACUL1, LSM14A, RTKN2, THUMPD3, PTGS1, REEP1, SLC7A2, BCLAF3, ABRACL, SLIT3, PLXNA2, RO60, CNTN1, SCN9A, CDKL2, DEK, MEMO1, SOCS5, YIPF5, SIX4, KIF3B, TMEM181, RNF111, ARHGEF18, SLC11A2, PAPOLA, PHTF2, FLRT3, ZCCHC10, SPOCK3, FKBP1A, PCGF3, FBXL3, KDM6A, ATG16L1, UBE2QL1, NT5E, UBE2G1, GSR, NLGN1, KIF13A, FAM117B, COL5A2, UBR3, KMT5B, CLCC1, ABHD18, CELF1, HNRNPH3, RAB8B
Column: oncotarget-09-28141-s002.xlsx-S9-Unnamed_65
Caption: only significant for the miRNA category, with a decrease after GPAT2 silencing (Figure 1; **Supplementary Table 1**)

Genes (50): PHLPP1, HECA, YTHDF3, KCNQ5, PTHLH, TBC1D14, SYNJ1, F2R, MED4, NLGN1, TRIM36, PHF20L1, CELF4, WDFY3, MRS2, FBXO33, MAP1B, WDR44, ADGRB3, PAX3, CEBPA, CSMD1, DMD, RBAK, ANO4, NFASC, TNRC6A, ZIC3, ZNF529, DEPDC5, MMAA, XRN1, BCL11A, IKZF2, SLITRK1, DENND5B, SANBR, ZNF608, STT3A, CHD7, AP1S2, DRP2, SMC6, WSB1, ARPC5, BACH2, CYGB, ZNF585A, NEUROD1, ZFP1
Column: oncotarget-09-28141-s002.xlsx-S9-Unnamed_66
Caption: only significant for the miRNA category, with a decrease after GPAT2 silencing (Figure 1; **Supplementary Table 1**)

Genes (50): FARP1, PPM1K, THSD4, SPRED1, SF3B1, NR3C1, SSRP1, AP2A2, TPPP, MAPRE2, EBF2, NUAK1, FBXW7, KXD1, NAA15, ANKRD13A, C9orf72, INPP4A, HOOK3, ITPR1, TGFBR2, EVC2, STXBP5, CDK13, FBN2, PTPRD, ACSL4, DNAJC13, EIF2AK3, MMP16, FRS2, ZNF423, ZNF654, NCOA7, ZNF521, TOX3, SPRYD7, NOVA1, DMTF1, MGAT3, EPHB6, C2orf68, TCF12, RAB22A, AP1S2, INTS2, SASS6, RHOBTB3, ALCAM, DNM2
Column: oncotarget-09-28141-s002.xlsx-S9-Unnamed_67
Caption: only significant for the miRNA category, with a decrease after GPAT2 silencing (Figure 1; **Supplementary Table 1**)

Genes (50): SPRED1, TSPAN9, ATP2B1, SAMD8, RAB11FIP1, HMG20A, CDK2AP2, RAB30, MMP16, DNMT3B, RPS6KA5, TET3, RPS6KB1, OLFML2A, LMNB1, PRODH, MFHAS1, PPP4R1, SYT11, ABAT, VSIG10, TMEM183A, ZNF12, APPL1, SYNJ1, HESX1, COL3A1, CTDP1, ATAD2B, B4GALT4, ITSN1, SP5, ROCK1, UBN1, CYTH1, SCN8A, NOL9, KLHL29, PTPRF, MAPRE1, CEMIP2, KIAA1549, BTBD9, MS4A4A, ESRRA, EIF4H, SYT2, GABPA, PPM1F, TMEM230
Column: oncotarget-09-28141-s002.xlsx-S9-Unnamed_68
Caption: only significant for the miRNA category, with a decrease after GPAT2 silencing (Figure 1; **Supplementary Table 1**)

Genes (50): PIBF1, HMCN1, GRIPAP1, CNOT7, NUP153, DICER1, SMC5, SURF4, ZBTB34, CD164, PLOD2, HHIP, TWSG1, AMMECR1L, TMEM135, ESCO2, TMX3, CPNE3, STAG2, TTPA, SLC2A13, ZC3H6, WIF1, NDNF, PPM1B, STARD13, GK, G2E3, ERO1A, TRDN, PARD6B, DPY19L1, ZNF121, N4BP2, ZBTB10, PTPRJ, SKIL, TENT5A, GLS, MPHOSPH9, FAM120C, CILK1, NFAT5, SAMD8, ANLN, AHCTF1, UBA6, ZEB2, ERI2, PWWP2A
Column: oncotarget-09-28141-s002.xlsx-S9-Unnamed_69
Caption: only significant for the miRNA category, with a decrease after GPAT2 silencing (Figure 1; **Supplementary Table 1**)

Genes (50): PLCB1, CDK2AP1, PITPNC1, CHFR, ZNF608, TMC7, COL19A1, OSBPL11, CIPC, ATP1A2, EPB41L3, TSLIG3A, ZNF462, LNX2, KLHL42, EPC1, PAN3, SLC45A4, SSH2, ZDHHC6, NAP1L5, USP3, EPC2, MAPK6, POLR3G, KPNA2, AMOT, CILP, USP9X, NIPAL4, NAB1, BLOC1S2, MARK1, RNF6, RASSF3, FRMD4B, SLC2A13, ULK2, RHOQ, ADM, ETNK1, SLC25A16, STRADB, GSK3B, SLC38A2, SLC7A11, TMEM68, CAMSAP1, RPS6KA6, CLASP2
Column: oncotarget-09-28141-s002.xlsx-S9-Unnamed_70
Caption: only significant for the miRNA category, with a decrease after GPAT2 silencing (Figure 1; **Supplementary Table 1**)

Genes (50): SRSF1, MYL12B, MYL12A, CBLN2, CCNJ, BNIP3, GGT7, PTPN1, HEYL, DCUN1D1, NR3C1, INSIG2, CRACD, SLC16A10, CERT1, USP20, KCNA6, SLAIN2, FRAS1, VIPAS39, NFYA, SCN1A, TBC1D14, CDK8, MIER1, YTHDF1, EYA1, MOB1B, PHF20L1, KDM6A, TMEM47, PLEKHM3, APPL1, DYRK2, PRKAR2B, TXLNG, TCAIM, TRDN, PNN, VMA21, PEA15, SS18, SERAC1, BOD1, CAMTA1, DOT1L, VCF1, TOR1AIP2, ING1, EPB41L4A
Column: oncotarget-09-28141-s002.xlsx-S9-Unnamed_71
Caption: only significant for the miRNA category, with a decrease after GPAT2 silencing (Figure 1; **Supplementary Table 1**)

Genes (48): RIPK2, GTF2A2, RASGRP4, OPN3, NAALADL1, DPYSL2, ACIN1, HNRNPR, DONSON, FGF5, PDCD4, KIF16B, CREB1, GTSE1, ICOS, ZNF99, MIGA1, SLC9A4, MYEF2, SIX4, PLPBP, MBD6, RASGRP1, SLC24A2, UBOX5, CLDN20, KCNC3, OR7A5, SDK1, SIRPB1, ZNF680, EBF3, PARD3B, XKR9, ATP23, ABCC9, PPCDC, SYNM, TAF8, ETF1, ZBTB38, RIBC1, SLC22A10, PGM2L1, EMX2, MSL2, LILRB2, HACD3
Column: oncotarget-09-28141-s002.xlsx-S9-Unnamed_72
Caption: only significant for the miRNA category, with a decrease after GPAT2 silencing (Figure 1; **Supplementary Table 1**)

Genes (50): FMR1, WDR47, PIEZO1, DMD, GDF10, ELOVL5, PROSER1, GABRA1, MSL3, PDE3A, FAM76B, RNF11, NRK, EIF4G2, KIF13A, USP6NL, HMGCR, DCBLD2, TGIF1, ZEB1, FBN2, ETS1, APLP2, ZBTB34, TMEM33, TNPO1, CBLL1, LCOR, AEBP2, EBF1, TBX1, MAP3K7, H2AZ2, ATL2, MBNL3, KBTBD2, SCAPER, FOS, NPTX1, TSLIG2, WASL, NDRG4, MORN4, C3orf70, UBR3, NDFIP1, SLC25A3, ANK2, WASHC4, MGAT4A
Column: oncotarget-09-28141-s002.xlsx-S9-Unnamed_73
Caption: only significant for the miRNA category, with a decrease after GPAT2 silencing (Figure 1; **Supplementary Table 1**)

Genes (50): DYNC1LI2, HNRNPA3, TICAM2, GSG1L, ATP1A3, PAFAH1B1, DOK4, SYPL2, LUZP1, PFKFB4, FANCI, SYBU, ACTG1, IRF5, DICER1, MICAL3, STIM1, NDEL1, GRSF1, PRMT2IP, RFFL, EPB41L1, RNF169, CNNM4, LIF, IRF1, ADAMTS17, ABCB9, STK10, PPIL2, LAMP5, TBC1D16, TMED7-TICAM2, TRAF1, KIF16B, IGSF11, DYNLT5, EBPL, MYO1E, RALB, GMEB2, DYNLL2, SORT1, RHOBTB3, CAPRIN1, MAGEE1, CAB39, SLC22A17, SOS1, CASP14
Column: oncotarget-09-28141-s002.xlsx-S9-Unnamed_74
Caption: only significant for the miRNA category, with a decrease after GPAT2 silencing (Figure 1; **Supplementary Table 1**)

Genes (49): SVOPL, RASSF5, SUSD6, FRS2, KRIT1, PWWP2A, CDC42SE2, SLC8A1, FHIP2A, CLOCK, DNAJC6, SLC39A8, BHLHE41, KCTD9, SMARCC1, PDIK1L, CPEB3, CHD9, ITPRIPL2, YARS1, ADAM22, MDFIC, PLS3, EPHA4, CCNG1, SRSF12, HECTD2, HSPA9, RAB11A, ZRANB3, NCF2, DENND6A, SLC25A46, STC2, ABCD2, RCOR1, NFATC2IP, PTPRB, FAM20B, TAB3, BICDL1, HYCC2, SI, CNTN5, FAM114A2, PARD3, KRAS, FSTL5, SESTD1
Column: oncotarget-09-28141-s002.xlsx-S9-Unnamed_75
Caption: only significant for the miRNA category, with a decrease after GPAT2 silencing (Figure 1; **Supplementary Table 1**)

Genes (50): PLIN1, PSMA4, PPP1R9B, ZBTB14, FANCI, ULK3, LCP2, ZC3H14, NAGA, UBE2R2, MTMR3, RXRB, RBM14, SYNE1, CREBZF, KIF5A, SUN2, SUPT6H, TMEM127, TTC5, SGCD, AFF4, MYO9A, DNAJC27, ZHX1, RRM2B, TMEM164, GOLGA2, ANKS1A, HDGF, TTLL11, SCML2, STIP1, TGFB3, PLEKHA6, SPTA1, DYNC1LI2, VASP, PITPNM3, SDC3, CYTH3, JAK1, BRD2, KAT7, STX6, UBA6, PEF1, SLC10A7, ADAMTS14, GCNT1
Column: oncotarget-09-28141-s002.xlsx-S9-Unnamed_76
Caption: only significant for the miRNA category, with a decrease after GPAT2 silencing (Figure 1; **Supplementary Table 1**)

Genes (50): RP1L1, NKX3-1, WDFY3, AK7, HAPSTR1, CCNP, SLF2, NHSL3, SHE, TMEM86A, DNAJC6, CYP7B1, ELAC1, TBC1D16, PROK2, EIF4G3, GPNMB, MPP3, WDR64, CHAMP1, CCSER2, JADE3, RAB10, FLT1, FOXQ1, SULF1, TRIM44, NR2C2, PHC3, RNF168, SLC7A6, ATXN7L3B, OTUB2, ZFP36L2, VPS53, NCAPG, CCNI2, GOLT1A, NPAS4, PTGES3, ZFPM2, TMEM245, PDIA4, SMOC1, SERINC1, GPR156, CDC40, PLCXD2, RBMS3, CD226
Column: oncotarget-09-28141-s002.xlsx-S9-Unnamed_77
Caption: only significant for the miRNA category, with a decrease after GPAT2 silencing (Figure 1; **Supplementary Table 1**)

Genes (50): TSHR, PRKAG2, ENTPD5, FGL2, ARHGAP15, TMEM47, DLG2, SART3, SRSF11, SLITRK1, ADD3, PRR14L, APBB2, ANO5, ARHGAP26, MS4A1, KDM6A, ELOVL5, IDE, NDUFAF5, MYBL1, EGR3, C3orf70, CHST11, CNOT7, GRSF1, SPON1, SMTNL2, MAPK6, ZNF680, SIKE1, COL6A5, FCHSD2, PIERCE1, SLC12A6, ADGRB3, TPD52, STING1, PPP2R5E, TMEM65, RIMS2, VWA3B, GRM5, DNAH12, PTPRT, DOCK9, VTI1A, ZNF546, PRDM1, PHYH
Column: oncotarget-09-28141-s002.xlsx-S9-Unnamed_78
Caption: only significant for the miRNA category, with a decrease after GPAT2 silencing (Figure 1; **Supplementary Table 1**)

Genes (50): SREK1IP1, CACUL1, AK2, DAAM1, OLIG3, EIF4A2, RASA1, RPRM, TMEM74, CASP7, G2E3, KLHL28, GATA2, CNIH4, CALU, SLC45A3, FAM107B, AP3S1, ZRANB1, RAB11B, NXPH2, PSD3, GOPC, NIPA2, MICAL3, KDM4C, KLHDC10, COL19A1, SEPHS1, FLT1, PRR5L, PCDH9, IGF2BP2, SLC7A11, TMEM41A, NRXN1, ZNF654, ATE1, KAT7, MBD1, DPY19L1, POU6F1, CERS5, SMARCA2, PTGES3L, SHANK2, NAA50, FBXO28, SORCS1, HAND1
Column: oncotarget-09-28141-s002.xlsx-S9-Unnamed_79
Caption: only significant for the miRNA category, with a decrease after GPAT2 silencing (Figure 1; **Supplementary Table 1**)

Genes (50): DPP8, ALDH6A1, RFX4, SYS1, LUC7L3, RNF145, RBM27, SRSF10, DENND6A, ADCYAP1R1, ACVR2A, ISL1, TNFSF13B, ATF1, STRN3, CNGB1, JKAMP, ABCA13, RPS6KB1, CHIC2, AKT3, DLL1, ERICH3, TRDN, MIER3, PRKCA, TGFB2, SYNC, SCN9A, RMI1, PLAGL2, PRKACB, TRIM50, LHX4, RAPGEF6, EDEM1, RBM12B, IDH1, CENPK, SNX18, ADGRV1, NOL4, TMEM182, SLC39A9, SLC35G1, UBE2K, COL19A1, CHSY1, EIF3A, CYP1B1
Column: oncotarget-09-28141-s002.xlsx-S9-Unnamed_80
Caption: only significant for the miRNA category, with a decrease after GPAT2 silencing (Figure 1; **Supplementary Table 1**)

Genes (50): SNX18, ALDH6A1, LUC7L3, SLC35G1, SLC39A9, DENND6A, LHX4, DLL1, PLAGL2, CYP1B1, MIER3, DPP8, NOL4, CNGB1, TRDN, TRIM50, RMI1, ABCA13, JKAMP, ISL1, ADCYAP1R1, RBM27, PELI1, ADGRV1, SYS1, ERICH3, SRSF10, CHIC2, TGFB2, SCN9A, PRKCA, RNF145, STRN3, UBE2K, EDEM1, RBM12B, RPS6KB1, ATF1, CENPK, RFX4, IDH1, EIF3A, COL19A1, ACVR2A, CHSY1, PRKACB, SYNC, TNFSF13B, RAPGEF6, TMEM182
Column: oncotarget-09-28141-s002.xlsx-S9-Unnamed_81
Caption: only significant for the miRNA category, with a decrease after GPAT2 silencing (Figure 1; **Supplementary Table 1**)

Genes (50): APPL1, AQP4, ANKRD28, FDX1, ABI3BP, THRAP3, LARP4, MICU3, ITPRID2, LEPROT, ADAMTS3, RNF138, LRP2, DSE, ZFHX4, HDGFL3, ITGBL1, TOX, TRIM59, CCSER2, SINHCAF, CLOCK, RBL2, CKAP5, YTHDF3, TDRD7, MAP7, SCAF11, CDH11, MGAT4A, NCEH1, CNTNAP2, YIPF6, ENY2, TRIM33, NECAB1, ETNK1, MEMO1, BCAT1, MSL2, RB1, MAPK8, THSD4, AFTPH, ARMC8, NRIP1, GOLIM4, CDK17, SP4, KLF10
Column: oncotarget-09-28141-s002.xlsx-S9-Unnamed_82
Caption: only significant for the miRNA category, with a decrease after GPAT2 silencing (Figure 1; **Supplementary Table 1**)

Genes (49): GAN, STIM2, ADCY2, ARPP21, NONO, SREK1, ZBTB43, CLDN11, FNBP1L, HERC1, HOXC13, ZMYM4, SEMA3C, DAPK1, HOXD10, RBM41, CSDE1, TET3, SEPSECS, PPP2R5E, ZC3H12C, GLI2, ELAVL2, CLN5, FBN2, SEC63, CDK6, PSMD11, BCL7A, TPK1, NAP1L5, SUMO1, KPNA4, TYW5, RAI14, NEFM, TSHZ3, FOS, GTF2H1, SLC2A12, RBMS1, ADAMTS3, TMSB15A, CBLL1, SRSF3, KCTD9, MYCN, ZFHX4, KBTBD2
Column: oncotarget-09-28141-s002.xlsx-S9-Unnamed_83; oncotarget-09-28141-s002.xlsx-S9-Unnamed_84
Caption: only significant for the miRNA category, with a decrease after GPAT2 silencing (Figure 1; **Supplementary Table 1**)

Genes (50): PLCB1, CACNA2D2, LUZP1, WNT4, DNMBP, CNIH2, EEIG1, HRH3, NFIC, STIM1, CHST1, TRABD2B, NSD1, ADARB1, MARK2, DCAF7, MAP1LC3A, VAMP2, POU2F2, DMBX1, CD276, TBC1D22B, DAB2IP, CNTNAP1, RNF41, CAPN6, ATF7, KIRREL1, CEMIP, NACC2, VASH1, PLEKHO2, PAK6, DOT1L, PACS2, ELFN2, FLOT2, PPARD, LMTK1, ATXN7L3, VOPP1, NAA60, SLC38A12, SCN2B, TMEM132E, VPS9D1, FBXO41, CSRNP1, SBK1, TBC1D13
Column: oncotarget-09-28141-s002.xlsx-S9-Unnamed_85
Caption: only significant for the miRNA category, with a decrease after GPAT2 silencing (Figure 1; **Supplementary Table 1**)

Genes (50): ARHGAP5, AMMECR1, DPYSL2, ARHGAP29, PIP4P2, UBE2Q2, TPGS2, CDK13, FMR1, GEM, EIF2A, DOCK7, JCAD, GPRASP3, BEND4, RNF2, ATXN7, RB1CC1, COL5A2, SLC39A9, FEM1C, CBLL1, TNRC6A, NRG3, RFX7, MZT1, AKAP6, KLHL31, C11orf58, WDFY3, TK2, ATXN1L, ETV1, FLRT3, MYEF2, HORMAD1, SCAF11, PHIP, AHR, YWHAQ, PPFIA2, FAM114A1, ZNRF3, ACAP2, ZRANB2, CADM1, MEF2C, HNRNPLL, CTTNBP2, HNRNPM
Column: oncotarget-09-28141-s002.xlsx-S9-Unnamed_86
Caption: only significant for the miRNA category, with a decrease after GPAT2 silencing (Figure 1; **Supplementary Table 1**)

Genes (50): PLAGL2, ABHD17B, SNRPD1, ARID4B, MXI1, SMOC1, STK26, TRIM36, PDZRN3, LINGO4, PIK3R1, ATXN7L3, BTAF1, CNTNAP4, DERL1, MARK1, CCDC14, RBPJ, SP5, ARHGAP5, FAHD1, TOB1, CD247, MCMDC2, BCORL1, PYCR2, ADAMTSL1, NR2C2, COPS7B, CREBRF, CADM1, CERT1, VANGL1, FOXO1, C19orf73, ZNF331, NEUROD6, HAT1, PTEN, CNKSR2, DENND2B, CTDSPL2, CCDC85C, BTBD3, SLC10A7, DCC, PTPN12, LMTK2, NCKAP5, SLC12A5
Column: oncotarget-09-28141-s002.xlsx-S9-Unnamed_87
Caption: only significant for the miRNA category, with a decrease after GPAT2 silencing (Figure 1; **Supplementary Table 1**)

Genes (50): CAPN6, GREM2, EML5, CUEDC1, CELF3, MGAT4A, PKP4, SYT1, VAMP2, TNRC18, ZNF644, CAMTA1, MDM4, CTNND2, E2F5, VAT1, DLL1, LEF1, SAR1A, GABRA3, TPPP, DAAM1, PPP1R11, MYCN, ASIC2, AHCYL2, PPARGC1B, TMEM255A, SMIM15, NECTIN1, PITPNC1, KY, FKBP1B, FAM76A, MET, RRAS, GMFB, ZFHX4, SCN2B, MLLT3, TBL1XR1, UBP1, MPP2, POGZ, OLFML1, LGR4, UCN2, FAM167A, NAV3, FLOT2
Column: oncotarget-09-28141-s002.xlsx-S9-Unnamed_88; oncotarget-09-28141-s002.xlsx-S9-Unnamed_187
Caption: only significant for the miRNA category, with a decrease after GPAT2 silencing (Figure 1; **Supplementary Table 1**)

Genes (49): GLT8D2, CNTN1, CDNF, CASK, RAP1A, TWIST1, ZBTB9, VGLL3, UBR5, SLC40A1, RAB22A, HSPE1, MTF2, NFAT5, BLMH, SPRED1, TRIM36, TRIM2, FRYL, OGN, C6orf120, ZNF831, STXBP5, NPY5R, BAHCC1, CHML, REPS2, UBR3, OLIG3, ALCAM, FEM1C, SLITRK5, PHIP, RPL22L1, TCFL5, RAB6A, BAG2, KAT6A, CAMSAP2, GDAP2, SLAMF6, GPATCH8, DMC1, SNX10, SMNDC1, SLMAP, AHCYL1, PELI1, SGCB
Column: oncotarget-09-28141-s002.xlsx-S9-Unnamed_89
Caption: only significant for the miRNA category, with a decrease after GPAT2 silencing (Figure 1; **Supplementary Table 1**)

Genes (50): CCDC6, SLC12A6, ARHGAP28, GPR158, UBE2J1, TOB1, ZCCHC14, ELAPOR2, NUFIP2, ARMC1, SYNJ2, LRRTM2, MED12L, RIF1, TBC1D23, COLEC12, LPGAT1, TPK1, UBE2G1, ROR1, PANK3, STAU1, ZCCHC10, ANKRD44, HIRA, SS18, RYR3, PAIP2, ZDHHC21, RO60, SIX4, ARID4A, HS3ST5, MEOX2, CDC73, PDK1, CNPY2, SAMTOR, SEMA3C, USP24, SEMA3E, ETNK1, LRCH1, SCAF11, KMT5B, ITGA1, PCDH17, SLC35F3, PPP2R5E, AKT3
Column: oncotarget-09-28141-s002.xlsx-S9-Unnamed_90; oncotarget-09-28141-s002.xlsx-S9-Unnamed_189
Caption: only significant for the miRNA category, with a decrease after GPAT2 silencing (Figure 1; **Supplementary Table 1**)

Genes (49): CDH6, NOMO2, LANCL2, NOMO1, EGR2, HEG1, AP3B1, ACAP2, POFUT3, IDI2, SHISA7, KDM5A, TRIM26, ZC3H12B, MRPL17, HPSE, NRG4, ARID2, YPEL4, METTL4, GSG1L, E2F7, PLPP3, LOC102723728, TMEM45B, ECT2, EFR3A, GALNT13, KCNJ15, TIAM2, GOLGA7, PHAF1, ETV1, LRRN4CL, ZNF780B, PCBP2, EIF2S1, MDH1B, ZNF124, FOXL2NB, NAGK, SLC31A1, CCDC68, TMF1, CSDE1, NDP, PLXNA2, NOMO3, KDM5B
Column: oncotarget-09-28141-s002.xlsx-S9-Unnamed_91
Caption: only significant for the miRNA category, with a decrease after GPAT2 silencing (Figure 1; **Supplementary Table 1**)

Genes (50): LSAMP, LDB2, EYA3, ZNF117, ZFP36L1, ZNF302, ARK2C, DNAJB9, ZNF558, SGMS1, TIAM1, ANKRD28, MTMR6, ZNF439, PARD3B, ZNF765, ZNF493, C17orf75, MBNL1, DCX, ZMYND8, BNC2, SLC7A11, PLXNA2, ZNF844, ADAMTS1, KRIT1, PHLPP1, LTN1, ARL4C, ZNF655, ZNF468, ZNF440, ZNF559-ZNF177, ARL15, ZNF763, FAM131B, ZNF268, MEX3A, ZNF195, KLHL28, ZNF28, RIMKLB, EVC, SLC22A15, ZNF138, SPOP, MBNL3, GSE1, PPARGC1B
Column: oncotarget-09-28141-s002.xlsx-S9-Unnamed_92
Caption: only significant for the miRNA category, with a decrease after GPAT2 silencing (Figure 1; **Supplementary Table 1**)

Genes (50): DNM3, COL19A1, TMEM229A, INTS6, CSF1, AMIGO2, CAMTA1, SHC4, SRSF1, CALCR, GMCL1, PTP4A1, BCAT1, AGFG1, TRPS1, FOXA3, ANKHD1, CCNA2, CCDC141, TIPRL, TMEM39A, ASB5, FEM1C, SF3B5, GLT6D1, ZFAND5, EPN2, PPP4R3B, IRX3, NCBP3, ANKRD45, PHF6, SMURF2, CLCA2, MRPL19, PURG, YWHAH, YY2, ATP2B2, SPRED1, NCAM2, TCTN3, EEF1E1, BCL2L15, EPM2AIP1, DUSP6, HNRNPH3, CIMIP1, SP1, ZDHHC21
Column: oncotarget-09-28141-s002.xlsx-S9-Unnamed_93
Caption: only significant for the miRNA category, with a decrease after GPAT2 silencing (Figure 1; **Supplementary Table 1**)

Genes (50): TSHZ3, SUZ12, DCAF5, CACNB4, TTC17, STYK1, HNRNPL, SPSB4, TMED2, TMEM212, EXPH5, TRAK2, GDAP2, NRIP1, RASSF3, GPX6, PNISR, TAF4, GPD2, CPEB1, SRSF7, ARRDC3, PTGFRN, CLOCK, TOMM22, CCDC148, NLK, ADD3, IRF2, PPP1R12A, KBTBD4, TBC1D3, TSPAN5, CAMK4, ATP11C, MYLIP, CDC50A, MOB3C, CDK13, INTS13, DOCK9, LYPD3, USP3, STRA6, BATF2, ANKS1A, LUC7L3, BRD1, PJA2, TJP1
Column: oncotarget-09-28141-s002.xlsx-S9-Unnamed_94
Caption: only significant for the miRNA category, with a decrease after GPAT2 silencing (Figure 1; **Supplementary Table 1**)

Genes (49): ZMAT3, IPO7, NUP50, EDA, INSR, MYRIP, TLK1, MTMR3, KIF5C, EZH1, PTPN3, FASN, RASGEF1B, SHOC2, UNC80, PTPN4, SYNJ1, DDX3X, UBE4B, USP25, WEE1, PPM1A, ANO3, MYT1L, ZBTB44, ARMH4, SLC13A3, N4BP1, RBBP6, CDCA4, STRADB, SLC9A6, AKT3, RNF10, CPSF7, MOB3B, RECK, PAPPA, PAFAH1B1, RETREG2, CCNE1, BTRC, PHF19, ZFHX4, TMEM268, AHCYL2, CYB561A3, LUZP1, CNOT6L
Column: oncotarget-09-28141-s002.xlsx-S9-Unnamed_95
Caption: only significant for the miRNA category, with a decrease after GPAT2 silencing (Figure 1; **Supplementary Table 1**)

Genes (50): DCAF10, TOR1AIP2, ERMP1, AGTRAP, CNTN2, LRRC57, SLC6A7, FMR1, CLASP2, ARID3B, KHDRBS1, SLC39A9, ZNF518A, MAMDC2, RIPOR1, ZNF655, PRDM1, PIEZO2, MEGF11, ITSN2, GINS3, OSTM1, RFTN1, HAPLN1, DCUN1D3, OTX2, AKAP10, AP1S1, HOMER2, LEP, GABBR2, ARMC1, MCTP2, CORO1C, SLC9A6, PPCS, HIF1AN, DHRS12, PAK2, JOSD1, SLC24A2, DOCK3, PLAU, TMEM121B, MEGF8, FRAT1, PARD6B, ACTRT3, FBXO33, SUV39H1
Column: oncotarget-09-28141-s002.xlsx-S9-Unnamed_96
Caption: only significant for the miRNA category, with a decrease after GPAT2 silencing (Figure 1; **Supplementary Table 1**)

Genes (49): DUSP8, U2SURP, MXD1, BMF, RSPO2, SMUG1, ZFP36L1, PAG1, C1orf198, C5orf15, CTNND1, MBD2, POLR2M, HECW2, PRKAA1, TTPAL, KLHL13, MACO1, ANGEL1, ZNF395, LCORL, FOXP2, ITSN1, HOXB5, POU3F2, PRPF38B, MEX3A, JAZF1, SLC12A6, SRGAP1, ADAMTSL1, APPL1, DDX17, STC1, SCUBE3, ADAR, INO80D, IQSEC3, TLNRD1, SAMD4A, CLDN11, NAALADL2, GCOM1, SPIN1, ARID2, SPOCK1, HNRNPAB, NECTIN1, SPICE1
Column: oncotarget-09-28141-s002.xlsx-S9-Unnamed_97
Caption: only significant for the miRNA category, with a decrease after GPAT2 silencing (Figure 1; **Supplementary Table 1**)

Paper: PMC6021339 (part 2 of 4)
